Paper: PMC8314457
Source: Rummagene, which extracts columns of genes from supplementary tables. Genes are given as human symbols even where the study used another organism, and not in the table's order.

Column: 12864_2021_7896_MOESM10_ESM.xlsx-Fig_5C_cell_proliferation-Genename
Caption: 39 targeted genes and identified as a hub-miRNA for this function (Fig. 5C, Table **S6**)  Additional file 10: Table S6:The GO and KEGG analyses of up-regulated DEmiRNAs in child vs. adult group
Genes (120): LTF, SYK, MIF, BMP6, WDR77, PLA2G1B, SASH3, ADA, NCK2, CEP43, LHX2, F3, HLA-DPA1, BCL6, GRN, HSF4, KIF3A, NFATC2, DBF4B, ODC1, SERPINF2, KDM4C, DRD2, IGFBP2, GLI2, HPN, CHRD, FGF18, WAPL, CCNB1, TGFB3, EAPP, SSBP3, NR2E1, SMO, ECM1, PDGFRB, CRIPTO, HMX2, VCAM1, FCRL3, SHH, FN1, ACVRL1, CX3CL1, TGFBR1, ZAP70, CSF1, MMP2, CUL4A, IHH, CACUL1, FGFR2, B4GALT1, CDK6, CD74, WNT1, ERBB2, TNFSF13B, IL6R, VEGFA, GDF2, AIF1, CCKBR, PAX2, GATA2, DYSF, ILK, FGF19, CD6, MARCKSL1, CNOT8, PAX7, WWTR1, BMP10, ROGDI, ACER2, EMP2, TFRC, GLI1, LIF, PTH, SLC35F6, SMARCD3, MST1, CCL11, HDAC2, LEP, NF1, CNTFR, PRKD2, FGF6, PDGFRA, KDR, OSR1, PML, ESR1, CD40, WNT5A, EFNB2, SDCBP, EDN3, CD320, WNT3A, PTH1R, HDAC1, ADGRG1, NCCRP1, CDCA7L, YAP1, HLX, SOX10, NTN1, PDGFB, GHRHR, STX4, PIM1, FOLR2, HMOX1, MAPK14

Column: 12864_2021_7896_MOESM10_ESM.xlsx-Fig_5D_ECM-receptor_interaction-genename
Caption: 39 targeted genes and identified as a hub-miRNA for this function (Fig. 5C, Table **S6**)  Additional file 10: Table S6:The GO and KEGG analyses of up-regulated DEmiRNAs in child vs. adult group
Genes (27): HSPG2, COL6A2, ITGA11, ITGB1, LAMA2, FN1, ITGA2B, COL4A4, CD36, ITGB5, ITGA3, COL11A2, IBSP, VWF, ITGA5, COL5A3, COL4A1, ITGB3, COL2A1, VTN, THBS3, LAMA3, SV2B, SV2C, TNR, ITGA7, SV2A

Column: 12864_2021_7896_MOESM13_ESM.xlsx-Fig_6C_localization-genename
Caption: as hub-miRNA, which might play a significant effect on this function (Fig. 6C, Table **S9**)  Additional file 13: Table S9. miRNA-mRNA network for localization (sheet 1) and regulation of actin cytoskeleton (sheet 2)
Genes (241): ABHD12, CDH1, SNX9, MYO7A, ASIC2, TMEM266, TM4SF1, HCN3, LMAN2, ABCB1, SSPN, SLC27A4, CHRNG, CLDN19, GSR, STAB1, GPC5, MFSD2A, PEAR1, KDR, PLEKHA1, RTN2, SLC22A4, ITGB1, SRC, ADA, SPTBN2, GRM4, PDGFRB, CD83, KCNG4, SLC29A1, ITGA2B, KCNS1, CASR, FOLR2, SLC2A8, JUP, DLG1, VANGL1, ANXA2, TNFRSF9, SCN4A, CD320, CHRNA9, SLC2A4, UMOD, EPHA2, F2RL1, ITGA3, MCHR1, ITGA5, EPHA10, HLA-DMA, DOCK8, RGR, CATSPER4, DAG1, IL12RB2, IGDCC3, SLC6A2, ERRFI1, MPP2, CACNB3, CD40, DYSF, CATSPERD, SMAD7, CACNG6, LGALS3, FLOT2, NPC1L1, B4GALT1, HFE, CHRND, TRIM39-RPP21, PRKCG, MARVELD2, SLC7A8, LMBR1L, SCNN1B, MDGA1, SLC4A1, ATP1B4, GPC4, DNAI2, GRAMD2A, IL6R, SELL, CTNNA1, MYO1G, IGSF21, ITPK1, SYT13, CD19, P2RX1, GNB1, PSD4, LPO, ABCC11, KIF17, SLC9A1, SLC12A3, TF, ADD2, LHFPL4, GGT5, PKD2L1, KCNH2, LDLR, SLC52A3, GPI, SLC22A17, MAPT, SLC16A1, SGCG, SLC22A6, CDH16, KCNV2, NOS1AP, UPK3A, RGS9, BMPR1A, P2RX3, WHRN, AQP5, PSEN2, ACVRL1, SELP, STXBP2, CACNA1C, GRB2, MYH9, MIP, CD247, PACSIN2, ADIPOR2, CRHR1, NOS3, SYK, ATP6AP2, PSD, BACE1, OSBPL2, SEMA4D, FGB, ABCG8, ITGB5, CLSTN3, ABCC1, SLC10A2, CHRNA4, LY96, ATP1A1, ERBB2, KCNQ4, SERPINA5, TENM4, NCF2, FLT1, SGCB, SLC2A1, CDHR2, NIPSNAP1, KCNIP1, SLC6A6, LRRC52, HPN, STRA6, SLC39A14, CD37, STAB2, ABCC2, PLVAP, CHRNA2, SLC19A1, PHB1, FYB2, LITAF, POPDC1, IL31RA, SMO, GRIA3, MYOF, MPZL1, ST14, CLSTN1, EPHB3, S100A6, SLC6A11, ITGA7, TPM1, CD4, APBA1, CHRM3, CACNG1, RHBG, CACNA2D4, KCNB1, EMP2, GPHN, PTPN7, DRD2, CTTN, HCN4, CNTFR, HTR3A, ITGB3, ATP6V1B2, SLC14A1, LDLRAP1, KCNG3, CD34, ATP4B, LAT, ECE1, CLTB, AMOTL2, ZFYVE27, KCND1, ICAM1, ADORA2A, CALY, PRKAR2A, CD6, EPHB6, PGM5, PROM1, TLR2, NCF4, ACVR1B, MPZ, NCMAP, PDGFRA, SLC29A2, GRIN2C, MYO1C, LAG3, REEP2, SLC30A5, ANK1

Column: 12864_2021_7896_MOESM13_ESM.xlsx-Fig_6D_Regulation_of_actin-genename
Genes (39): WASF2, FGF19, GSN, ITGB5, CHRM3, MYLK2, PIK3R5, MRAS, ITGB3, ITGB1, SSH1, ITGA2B, GNA12, FGD3, ITGA7, PDGFRB, MYL11, SLC9A1, MAPK1, GIT1, DOCK1, PDGFRA, PAK6, ARAF, CRKL, PPP1CA, PPP1CC, ITGA3, ITGA5, FGF10, BCAR1, PDGFB, FGF6, LIMK1, PIK3CG, SRC, PAK4, VCL, MYL2
